Gene lists read by software from the paper's tables and supplementary files (Rummagene). Names were converted to human gene symbols, whatever the organism studied; row order is not kept.

Genes (7): DNAH12, SCGB3A1, KRT6A, SLC5A8, ADGB, LHX9, RHOV
Column: 12920_2025_Article_2192.nxml-Table_1-Gene

Genes (8): TFF2, LRRTM3, ADGB, ERVFRD-1, SERPINI2, INSL4, PSG1, CYP1A1
Column: 12920_2025_2192_MOESM3_ESM.docx-0-32_genes

Genes (8): GSTA3, PZP, CYP4A11, VGF, ANGPTL7, MAS1L, SLC13A2, KIAA0408
Column: 12920_2025_2192_MOESM3_ESM.docx-0-32_genes_1

Genes (8): SLC5A8, CCDC190, MUC2, GYPB, RHOV, KRT6A, VWA3A, DNAH12
Column: 12920_2025_2192_MOESM3_ESM.docx-0-32_genes_2

Genes (8): HSD17B13, TFF1, CDH16, WFDC5, LHX9, SCGB3A1, EDN3, OSTN
Column: 12920_2025_2192_MOESM3_ESM.docx-0-32_genes_3

Paper: PMC12281796
